Source: Rummagene, which extracts columns of genes from supplementary tables. Genes are given as human symbols even where the study used another organism, and not in the table's order.

Genes (127): ABCD2, ACACA, ACOT8, ACOX2, ADCY2, ADCY4, AKR1A1, AKT1, AMD1, ASAH1, ATG4C, ATM, C6, C7, C8G, CAMK2D, CARD18, CASP1, CD4, CDS1, CFL1, COL3A1, COX15, COX5B, CPT1B, CR1, CYP26B1, CYP2A6, CYP2C19, DAO, DOCK2, DPM3, E2F3, EGFR, EGLN2, EHHADH, EIF4G2, FAS, FLNA, GCDH, GLO1, GNAS, GNPTAB, GPX6, GRIA1, GSTM4, GTF2E1, HIF1A, HLA-DPA1, HLA-DQA2, HLA-G, HSPA9, IDH3G, IFNA17, IFNA7, IGLL1, IL22, INPP4B, INSR, ITGA11, ITGAV, ITGB1, ITGB3, KRAS, LAMA4, LLGL1, MAML2, MAP3K7, MAPK1, MAPK12, MAPK14, MAPK3, MAT2A, MCHR1, MT-ATP6, MT-CO3, MYL2, NAA38, NFKBIB, NME4, NOS1, NRAS, NRG2, OR6C1, OXCT2, PAK6, PCK2, PHKA2, PIAS1, PIK3CB, PLA2G12A, PLA2G12B, PLA2G4B, PLA2G4E, PLK1, PPAT, PRIM2, PRKX, PSMD14, RAB11FIP1, RAC1, RBX1, RFC3, RPL27A, RRM2, SCNN1A, SEPSECS, SETD1A, SHC3, SLC8A1, SMAD2, SMURF1, SOCS4, SORD, SOS1, STX19, TPO, TRMT11, UAP1, UBE2E3, UGT1A3, UGT1A8, UQCRQ, VDAC2, WNT7A, WNT8A, YWHAQ
Column: Data_Sheet_2.xlsx-Table_S9-Unnamed_32
Caption: of DEGs is shown in Supplementary Figure S1, and all DEGs are listed in **Supplementary Table S1**  Click here for additional data file

Genes (128): ABCB6, ACAA1, ACAP1, ACO2, ACOX3, ACSM2A, ACSS3, ADCY1, AKT1, AKT2, AKT3, ALDH7A1, ANAPC7, ASPA, ATG4D, ATP6V1E2, ATP6V1H, ATR, C5, C8B, CACNA1C, CACNA2D3, CAMK2G, CASP3, CD27, CD40, CHP2, CIITA, COL4A1, COX4I1, CYP2A7, CYP2C19, CYP2C8, DDOST, DGKA, DHRS9, DMD, DYNC2H1, EGLN3, ENDOG, EP300, FASLG, FEN1, FGF10, FGFR3, FLT3, FLT3LG, GCDH, GCLC, GMPPA, GOT1, GRIA3, GSK3B, GSTM4, GUCY2D, HLA-DQA2, HMBS, HMGCS1, HSPA5, IFNA8, IL10, IL13RA1, IL6, INPP5K, ITPR3, JAK2, KAT2B, KCNMB3, KIR3DL2, KRAS, LAMA5, LDHAL6B, LEP, LLGL2, LPAR4, LSM1, MAOB, MAP2K1, MAPK1, MAPK12, MAPK3, MPST, MT-ATP8, MTFMT, MYC, MYLK, NFATC4, NFKBIA, NME5, OR6C75, PCK1, PHKA1, PIK3CA, PIK3CD, PIP5K1C, PLA2G4B, PLCE1, PLD2, PLPP2, PLXNA3, PQBP1, PRF1, PSMB2, RELA, RENBP, RFC2, RPS6KA1, RPS6KA2, SELP, SHC3, SMPD1, STAG2, TAF5, TAS2R43, TCF7, TLR5, TNFAIP3, TRAF6, TUBA1B, UBA52, UGT1A10, UGT1A7, VANGL2, VDAC3, VTI1B, WASF3, WNT7B, WNT8B
Column: Data_Sheet_2.xlsx-Table_S9-Unnamed_33
Caption: of DEGs is shown in Supplementary Figure S1, and all DEGs are listed in **Supplementary Table S1**  Click here for additional data file

Genes (127): ABCB7, ABL2, ACACB, ACOX3, ACSM5, AGRN, AICDA, ALDH1B1, ALDH6A1, ANAPC5, ARRB2, ATP5F1D, BDKRB1, BECN2, BET1, BMP8A, C8G, CACNA1C, CACNA1G, CACNA2D3, CCL18, CD247, CD59, CD74, CDKN2A, CHIA, CHP2, CNOT6L, CNTF, COX6B1, CP, CREB1, CREB3L3, CSNK2A2, CTLA4, CTNNA1, CTSH, CYP27A1, CYP2C8, DLL4, DPYS, DRD1, DYNC1H1, E2F2, EIF4G1, ELANE, FCGR3B, FGF11, FGFR1, FLNB, FLOT2, FLT3LG, GRB2, GRIA2, GSTK1, GSTM3, GTF2I, GZMB, HLA-DQB1, IFNA10, IL12A, IL1A, IRF3, JAM2, KMT5C, KRAS, LAMB1, LAMB2, LCK, LDHA, LDHAL6A, LIG1, MAOA, MAPK1, MAPK14, MAPK3, MCM2, MGAT4B, MUC2, NCK1, NEFL, NFKB1, NGF, NME1, NRAS, OR10AG1, PAK6, PCCA, PFKP, PIK3R5, PLA2G1B, PLA2G2F, PLA2G4E, PLPP3, POLD4, PRKACA, PSME1, PTDSS2, RBMX, RBX1, RPL30, RPS6KA3, SESN3, SLC27A2, SLC8A3, SMPD1, SPN, STAT5A, SUGT1, SYNJ1, TARS1, TAS2R40, TGFB3, TNNI3, TRAF6, TUBB2B, TYRP1, UBE2J2, UGT1A10, UGT1A6, UGT1A8, VAV1, VCL, WNT2, WNT2B, WNT8A, XPC
Column: Data_Sheet_2.xlsx-Table_S9-Unnamed_34
Caption: of DEGs is shown in Supplementary Figure S1, and all DEGs are listed in **Supplementary Table S1**  Click here for additional data file

Genes (124): ABCA8, ABL1, ACACB, ACSL1, AKT2, AKT3, ALDH2, ALDH7A1, ALG6, ANAPC2, ANAPC7, AP1G1, AP2A2, ASAP2, ATG3, ATIC, ATP5PD, B4GALT6, C8B, CACNA1D, CACNA1F, CALML5, CBR1, CCL17, CHEK2, CLDN17, COL4A2, CPE, CPS1, CR2, CTNNA2, CYP2B6, DARS1, DCTN4, DGAT1, DNMT3L, DRD2, DTYMK, EGF, EXOSC6, FEN1, FGF12, GDF5, GMPPB, GNAQ, GPX5, GRB2, GRIA1, GRK7, GSTM3, GTF2H4, H4C16, HIP1, HLA-DPB1, HLA-DRB4, HSPA4, IKBKG, IL1A, IL4, INMT, IRS1, ITGB1, ITGB2, KDELR1, KRAS, L2HGDH, LAMB3, LHPP, LIPC, LSM4, MAP2K7, MAPK12, MAPK3, MAPK8, MCM4, MUTYH, MYL5, NFATC4, NFKB1, NFKBIA, NPL, NRAS, OLR1, OR6C76, OTUD5, PAK6, PGM2L1, PIK3CB, PIP5K1C, PLA2G2F, PLCD3, PLCD4, PRKX, PRLR, PSENEN, PSMC3, PTPRB, PTPRC, RAC1, RAET1L, RASGRP3, RPL36, RUNX1, SERPINA5, SETD7, SHC3, SLC25A17, STAG3, TAS2R41, TAT, TNFRSF1A, TRAF3, TUBAL3, TYMP, UGT1A7, UGT2A3, ULK3, UQCRQ, VTI1A, WNT11, WNT3, WNT5B, WNT8B, XPA
Column: Data_Sheet_2.xlsx-Table_S9-Unnamed_35
Caption: of DEGs is shown in Supplementary Figure S1, and all DEGs are listed in **Supplementary Table S1**  Click here for additional data file

Genes (122): ABCA4, ACAA1, ACACA, ACTG1, ADCY3, AGL, ALDH3A1, ALDH7A1, ANAPC4, ANAPC5, AP2A2, APAF1, APPL1, ARRB2, ATP5F1D, ATP6V0D2, BDNF, C4B, CAMK2A, CAPN2, CCL20, CD14, CDKN1A, CHP2, CLDN17, CNTFR, COL4A4, CPT2, CTNNB1, CTPS1, CTSG, CYP2B6, DAXX, DCLRE1C, DGKI, DLL3, DNM3, DPYD, DRD3, DYNC1I2, EDNRA, EGF, EIF4A3, EIF4E1B, FCGR2A, FGF13, FGG, GABARAP, GNAI1, GRK7, GSTM2, GTF2H2, HARS2, HIBADH, HLA-DQA1, HLA-DQB1, HLA-DRB5, HLA-E, IFNA13, IFNA21, IL5, ITGB3, ITPKA, LAMC1, LIG1, LSM7, MAN2A2, MAPK1, MAPK3, MAPK8, MIF, MPV17, MYC, NDUFA2, NFAT5, NFATC3, NFKBIB, NME2, NRAS, NTNG1, OR6C70, ORC6, P4HA3, PARP1, PCYT2, PGR, PIK3C3, PIK3CD, PIK3R5, PIP5K1C, PLA2G4B, PRF1, PRKACB, PRKX, PSMB5, PSTPIP1, RAC1, RASSF5, RPS20, SELPLG, SGK1, SHC3, SHC4, SKP1, SLC8A1, SOS1, SPTLC2, TAS2R39, TBPL1, TDO2, TOLLIP, TRAF6, TREX1, TSNARE1, TXNDC12, UGP2, UGT1A4, UGT1A6, UGT1A8, WNT10B, WNT2, WNT2B
Column: Data_Sheet_2.xlsx-Table_S9-Unnamed_36
Caption: of DEGs is shown in Supplementary Figure S1, and all DEGs are listed in **Supplementary Table S1**  Click here for additional data file

Genes (117): ABCC8, ACAA1, AKR1A1, AKT3, ALDH1B1, ARRB1, ATP1B4, ATP6V0D2, BDKRB2, C4A, CACNA2D2, CAMK2B, CAPN2, CBR3, CCL17, CCL19, CCND1, CD55, CDKN2A, CDS1, CHP2, CHRD, COX5B, COX7A2L, CPT2, CR1, CTNNB1, CTSE, CTSL, CXCL11, DAPK3, DCTN1, DGUOK, DKK2, DRD1, DRD4, DVL1, EARS2, EGF, EGFR, FAS, FHIT, GAD2, GALK2, GPX1, GRB2, GSK3B, GSTM2, GTF2H1, GTF2H3, HAAO, HLA-DQA2, HLA-DRB3, IFNA14, IKBKG, IL10, ITGB2, ITGB3, JAK1, LAMA4, LCLAT1, MAD2L1, MAN1A1, MAP2K6, MAPK1, MAPK14, MAPK3, MT-ATP6, MYL2, NAA38, NDUFA3, NFKB1, NFKBIA, NGFR, NSD3, OR5J2, P2RX7, PAK1, PARD6B, PIK3C2B, PIK3R5, PIPOX, PKLR, PLA2G2F, POLA1, POLR1C, PPP1R1A, PRKACG, PRKCZ, PRL, PSME2, PSTK, RAC1, RELA, RPS19, RPS6KB1, SEMA6A, SF3A3, SOCS1, SOS1, SPTLC1, SSBP1, STK11, STX8, TAS2R14, TCF7L2, TGFB2, TUBA3C, UBE2L3, UBE2QL1, UGT1A5, UGT1A7, UGT2A3, UMPS, WNT3, WNT5A, YWHAB
Column: Data_Sheet_2.xlsx-Table_S9-Unnamed_37
Caption: of DEGs is shown in Supplementary Figure S1, and all DEGs are listed in **Supplementary Table S1**  Click here for additional data file

Genes (114): ABCC10, AGPAT3, AKR1B1, AKT1, AP2B1, ARAF, ARRB1, ATP5MC3, ATP6V0E1, C6, CACNA1C, CACNA1S, CAMK2A, CAMK2D, CCL21, CDH2, CDK7, CHP2, CIRSR, CNOT9, COX7A2L, CPT1B, CREB5, CRK, CSK, CYP2U1, DAPK2, DDX46, DRD5, DUSP1, DYNC1I1, EHMT1, EIF4E2, ENTPD8, FAR1, FASLG, FBP2, FGF19, GATM, GFUS, GNAI2, GNAS, GNRHR, GPX2, GUCY1B1, H4C15, HLA-DQB1, HLA-DRB1, HRAS, HSD17B8, IFNA16, IFNA6, IKBKG, IL18, IL1A, INSR, ITGB4, ITPKB, KCNJ11, KRAS, KYNU, LAMA5, LAMB4, LAPTM4A, LCP2, MAD1L1, MAGI1, MAN2A1, MAPK12, NDUFA1, NFATC3, NFKB1, NFKBIB, NFKBIE, NRAS, OR52A1, OXCT2, PIAS1, PIK3C2G, PIK3R5, PNMT, POLR3C, PPP1CC, PRKACA, PRKX, PSMB4, RAC1, RELA, RPS18, RPS6KA1, RPS6KB2, RRM2, SGCD, SH2B3, SI, SLC9A1, SMAD2, SMPD3, SOCS1, STK4, STX1B, TAB2, TCF7L2, TGFB2, TPO, TUBB8, UCK2, UGT1A4, UGT1A6, UGT2A3, UGT2B17, WNT11, WNT5A, WNT6
Column: Data_Sheet_2.xlsx-Table_S9-Unnamed_38
Caption: of DEGs is shown in Supplementary Figure S1, and all DEGs are listed in **Supplementary Table S1**  Click here for additional data file

Genes (111): AADAT, ABCB10, ACOX1, AGPAT4, AKR1C2, AKT1, AKT3, ALDH1A1, ALDH2, ANGPTL4, AP2A1, ARAF, ATP5MC3, ATP6V1C2, BUB1, C5AR1, CALML3, CALML5, CAMK2G, CAPN1, CAPN2, CCL20, CCL23, CCND1, CD8A, CDKN1A, CHP2, CREB5, CRKL, CSK, CTNNB1, CTNND1, CYP2A13, DAO, DAPK1, DCT, DCTN4, DDX3X, DLL1, DRD1, DRD2, DUSP2, EARS2, EGFR, EPOR, FBXW11, FLNC, GM2A, GNAI1, GNAS, GPX3, GZMB, HLA-DPA1, HLA-DRA, HLA-DRB4, HLA-F, HRAS, HSPD1, IFI30, IFNE, IKBKG, ITGB4, ITPK1, JAM2, KDSR, KLRK1, KRAS, LAMB1, LDHAL6A, LIG1, LSM4, MAPK1, MAPK14, MAPK3, MCM3, MGLL, MMUT, MYL10, NFAT5, NFKBIA, NFKBIB, NME3, OR4M2, PFKM, PGM1, PIK3CG, PIP4K2A, PLA2G1B, PLA2G2F, POLE2, PPP1CA, PRKAB2, PRKACB, RBM25, RELA, RELN, RPS4X, SETDB1, SMURF1, ST6GAL1, STX17, TGFB1, TK1, TLR7, TNFRSF13B, TNNI3, TRHR, TUBA8, UGT1A1, UGT2A1, VEGFA
Column: Data_Sheet_2.xlsx-Table_S9-Unnamed_39
Caption: of DEGs is shown in Supplementary Figure S1, and all DEGs are listed in **Supplementary Table S1**  Click here for additional data file

Genes (116): AADAT, ABCB9, ABCD1, ACTB, AKR1C1, AKT2, APC, AQP2, ATP5MC2, AXIN1, B4GALT3, BBC3, C5, CACNA1C, CACNA1F, CALML5, CAMK2B, CAMK4, CCL22, CCND1, CD8B, CDIPT, CDKN2A, CMAS, CNOT1, CSF2RB, CSNK2A1, CTLA4, CUL4A, CYP3A7, DRD5, ECI2, EEA1, EP300, EPRS1, FCGR3A, FLNA, GAB2, GBE1, GNAI2, GNRH2, GPAT4, GUCY1B1, H2AB3, HLA-E, IDH2, IFNA7, IFNG, IKBKE, IL11, IL3RA, IRS1, IRS4, ITGB5, ITGB7, KIR2DL5A, LAMP1, LCMT1, LFNG, LPL, LTA4H, MAPK1, MAPK12, MAPK3, MAPK7, MAPK8, MCCC2, MCM6, MT-ATP8, MYL5, NFKB1, NMUR2, NRAS, OR51S1, OTC, PFKL, PGS1, PIK3C2A, PIK3R5, PKM, PLA2G2D, PLCG1, POLD1, POLR3G, PPP1CB, PRF1, PRKAA2, PRKACA, PRKACG, PRKAG3, PRPF40A, PSMC1, PTEN, RAC1, RELA, RETSAT, RUNX1, SGCG, SLC27A2, SRGAP3, STK36, STUB1, TCF7, TGFB1, TGFB2, THBS1, TK2, TLR8, TPH2, TUBA4A, UGT1A4, UGT8, VAV2, WNT10B, WNT6, ZBP1
Column: Data_Sheet_2.xlsx-Table_S9-Unnamed_40
Caption: of DEGs is shown in Supplementary Figure S1, and all DEGs are listed in **Supplementary Table S1**  Click here for additional data file

Genes (114): ABCA13, ACMSD, ACOT12, AKT2, ALDH9A1, ALG5, APAF1, ASAH2, ATP5MC1, ATP6V0E2, AXIN2, BCAT1, BDKRB1, CAMK2D, CAPN1, CBLB, CCL19, CD247, CDKN2B, CNOT10, CPT1A, CSF2, CSF2RA, CTSO, CUL4B, CXCL10, CXCL12, CYP1A1, DECR2, DYNC2LI1, ECI1, EGF, EPAS1, FARS2, FAS, FGF20, FLNB, GADD45A, GNAQ, GNAS, GNRH1, GPX4, GRB2, GRK1, GUCY1A1, HLA-DPB1, HLA-DRB4, HLA-DRB5, IFNA8, IKBKG, IL2, IL3, IL6, ITGB3, ITGB6, ITPR1, JAG1, L1CAM, LDHC, LPL, LYPLA1, MAPK3, MARCKSL1, MCM5, MYC, MYL2, NCK2, NECTIN3, NFKB1, NFKBIA, OR4N2, PDE3B, PGM3, PIK3R1, PIK3R3, PIK3R5, PIP4K2C, PKLR, PLA2G12A, PLCG2, POLD2, POLR3D, POLR3F, PRKAB1, PRODH2, PSMB7, PTEN, PTGES, PXN, RAC1, RDH12, RPS4Y1, SETD2, SSTR2, STK36, TAF4B, TGFB1, THOC3, TJP1, TNNC1, TNNI3, TPO, TRAF2, TRHR, UBE2G2, UGT1A1, UGT1A3, UGT1A9, UGT2B15, UPP1, VAV2, VEGFC, WNT5B, YWHAB
Column: Data_Sheet_2.xlsx-Table_S9-Unnamed_41
Caption: of DEGs is shown in Supplementary Figure S1, and all DEGs are listed in **Supplementary Table S1**  Click here for additional data file

Genes (113): ABCA9, ACSL3, AGTR1, AKT3, ALDH3A2, ARAF, AREG, ARHGDIA, ATP5PB, ATP5PD, ATP6V1H, AUH, B4GALT2, BCL2, BDNF, BTRC, C4BPB, CACNA1F, CACNA2D2, CALML3, CAMK2G, CARD9, CASP8, CCL16, CCR10, CD40LG, CDH1, CDKN2A, CFL2, CLDN18, CSF1R, CSNK2A2, CYP1B1, CYP3A7, DKK4, EDNRB, ERCC8, EXOSC7, FABP1, FASLG, FOXO3, FZD10, G6PC2, GAPDH, GGA2, GLI1, GNPDA1, GPX1, GPX5, GSTM5, GUCA1B, HLA-DQA1, HLA-DRB1, HLA-DRB4, HRAS, IDH1, IFNA10, IKBKG, IL23R, INSR, INSRR, ITGB5, ITGB7, ITPR2, KRAS, LAMC2, LRAT, MAML3, MAPK1, MAPK8, MYC, MYH9, MYL2, NCK2, NFKBIB, OAT, PCK2, PIK3R2, PIK3R3, PIP4K2C, PLA2G1B, PLD1, POLE, PPP2CB, PRKAA1, PRKAA2, PRKACB, PRKG1, PRUNE1, PSMC2, PTK2B, RAPGEF3, RELA, RIPK3, RPS5, RPS6KA1, SCP2, SETDB2, SGCA, SNU13, SOS1, SSTR3, TAS2R38, TCF7L1, TCIRG1, TGFB2, TH, TNFRSF10B, TUBA1C, UGT1A3, UGT2A1, VAPA, YWHAB
Column: Data_Sheet_2.xlsx-Table_S9-Unnamed_42
Caption: of DEGs is shown in Supplementary Figure S1, and all DEGs are listed in **Supplementary Table S1**  Click here for additional data file

Genes (108): ABCB5, ACSL4, ACTB, ADPRM, AP2A1, APAF1, ARHGDIB, ARPC5L, ATP5F1E, ATP6V1E2, BCAT2, C4BPA, CACNA1S, CAD, CAMK2A, CCNA2, CCNH, CD4, CDC23, CDK4, CFL1, CKM, COX4I1, CPT1A, CPT1C, CSF2, CSF3, CTSV, CYP3A43, DDB2, DGKQ, DHH, EGFR, ENDOD1, ENO3, EP300, FAH, FCGR2B, FOXO3, GANC, GMPPA, GNB1, GPX1, GZMB, HACL1, HDAC1, HLA-DPA1, HLA-DQA2, HLA-DRA, HLA-DRB4, HRAS, IFNA13, IFNB1, ITGAV, ITGB6, KRAS, LAMC2, LSM3, MADCAM1, MAP3K14, MAPK1, MAPK8, MGAT5B, MINPP1, MYH11, MYL10, MYL5, MYLK, NFAT5, NFATC2, NFKBIA, NRAS, OPLAH, OR52R1, PDGFA, PHKB, PIK3R5, PKM, PLA2G2D, PLOD3, PNPLA3, PPP2CA, PRKAA1, PRKACA, PRKACG, PRKG2, PRPF40B, PSMB6, RAB5A, RDH11, RPL22L1, SGCB, SMO, SMURF1, SOS1, SSTR1, STAT5B, STS, TAB2, TGFB1, TGFB2, TGFBR2, TICAM1, UBE2G1, UGT1A10, UGT1A3, VEGFB, WNT5B
Column: Data_Sheet_2.xlsx-Table_S9-Unnamed_43
Caption: of DEGs is shown in Supplementary Figure S1, and all DEGs are listed in **Supplementary Table S1**  Click here for additional data file

Genes (103): ABCG5, ACY1, ALG9, AP3M1, APAF1, APC, ARHGAP5, ATP1A1, BCKDHA, BCL2, C4B, CALM3, CAMK2A, CAMK2B, CBL, CCL21, CD40, CDIPT, CDS2, CES1, CHUK, CIITA, CMPK2, COX5A, CSF1R, CSNK2B, CYP4A22, DIS3, DYNC1LI1, ECSIT, EGFR, ENO2, FZD5, G6PC1, GCLM, GNAI1, GNAS, GPI, GRB2, GSTK1, GSTM5, GTF2H4, GTSE1, GUCA1A, HDAC2, HLA-DQB1, HLA-DRB1, HLA-DRB3, HLA-DRB5, HRAS, IL33, IL4, IPPK, IRF3, ITGAV, ITGB1, ITGB4, ITGB7, LSM2, MAPK1, MAPK14, MAPK3, MAPKAPK3, MCM7, MYC, MYH10, MYL5, NDUFA2, NFATC1, NFKBIE, NRAS, NSD1, PAK5, PCK1, PCK2, PDE3A, PDE4B, PDGFC, PHKA2, PIAS1, PIK3CG, PLD1, PLD2, PLPP1, PPP2R1A, PRKACA, PRKACB, PRLR, PSMB8, PTPRZ1, RPL26L1, SOCS3, SOS1, STRADA, TAS2R20, TGFB1, TGFBR1, TP53, UBE2I, UGT1A5, UGT1A8, UGT2A1, VEGFA
Column: Data_Sheet_2.xlsx-Table_S9-Unnamed_44
Caption: of DEGs is shown in Supplementary Figure S1, and all DEGs are listed in **Supplementary Table S1**  Click here for additional data file

Genes (111): ABCG8, ADCY4, ARAF, ARHGEF4, ATP6V0D2, BCAR1, BCL2L1, BUB1, C4A, CACNA2D2, CAMK2D, CCL23, CCND1, CD3D, CDC42, CDKN2A, CNTN1, CTSC, CYP2A6, DAG1, DGKQ, E2F3, ENO3, FABP4, FH, GGT6, GLI1, GMPPB, GNAI3, GPX2, GTF2H3, H4C14, HLA-DPB1, HLA-DRA, HLA-DRB3, HLA-DRB5, HSD17B10, ID3, IFIH1, IFNA14, IKBKG, IL5, INPP4B, IRS4, ITGAV, ITGB1, ITPR1, LAMB2, LCK, MAPK1, MAPK12, MAPK3, MCCC1, MOGS, NCSTN, NDUFA3, OR51F2, PDE4C, PDGFB, PEX1, PGAM4, PHKA1, PIK3CA, PIK3R3, PIK3R5, PIP5K1C, PIPOX, PLA2G12A, PLA2G1B, PLCB2, PLPP2, POLR1E, PRKACB, PRKACG, PRKG2, PRKX, PRL, PSMA6, PYCARD, RAB5C, RELA, ROCK2, RPS6, RUNX1T1, SAT2, SH3GLB1, SHC3, SIAH1, SOCS1, SOCS3, SOX17, SRD5A2, SRSF8, STAT5A, SYMPK, TAS2R50, TCF7, TCF7L2, TCIRG1, TGFB3, TGFBR2, TNF, TNFRSF13C, TP53, UBA7, UGP2, UGT1A10, UGT1A7, UGT1A9, UNC5A, VCL
Column: Data_Sheet_2.xlsx-Table_S9-Unnamed_45
Caption: of DEGs is shown in Supplementary Figure S1, and all DEGs are listed in **Supplementary Table S1**  Click here for additional data file

Genes (102): ACTG1, ADH7, AGPAT1, ALDH9A1, ANPEP, APH1A, ARNT, BDKRB2, C5AR1, CACNA1S, CAMK2B, CCND1, CD3E, CD55, CDKN1B, CDS2, CHEK1, CPT1C, CSF1, CSF2RB, CSNK2A1, CTNNA2, CYP2A7, DGKB, DTX4, DUSP7, E2F2, ENO2, EP300, FBXO5, FGF9, FOXO1, FOXO3, FUT8, GBA1, GNA15, GNAI2, GNAI3, GNAS, GPX3, GSTA1, H2BC3, HLA-DQA1, HRAS, IFNA16, IFNA5, IKBKG, IL10, IL13RA1, IL18, IL22RA2, ITGB1, KCNMB2, KRAS, LAMB2, LAMB4, MAP3K14, MAPK1, MAPK14, MET, MYL10, NAT2, NDUFA1, NLGN2, NT5C1A, NUDT12, OR13H1, PAK6, PDE3B, PGM1, PIK3CA, PIK3CB, PIK3R1, PIK3R5, PLD2, POLR3GL, PRKCB, PRPH2, PSMA7, RAC1, RELA, RPLP2, SF3A2, SMAD5, SOS2, SRD5A1, STK11, SUFU, TAS2R45, TCF7L1, TIAM1, TNNC1, TUBB1, UBA1, UBE2H, UGT1A8, UQCRHL, VEGFA, VEGFC, VEGFD, VPS4A, WNT16
Column: Data_Sheet_2.xlsx-Table_S9-Unnamed_46
Caption: of DEGs is shown in Supplementary Figure S1, and all DEGs are listed in **Supplementary Table S1**  Click here for additional data file

Genes (100): ABCD4, ADCY8, ADH6, AGPAT2, ALDH3A2, AP3D1, ARAF, ARFGAP3, ATP4B, ATP6V0E1, ATP6V1D, BMP4, CACNA2D4, CAMK2G, CCL22, CD82, CDKN1A, CFH, CLDN16, CNOT6, COX7B2, CSF1, CSH1, CSNK2A2, CTNNB1, CYP3A43, CYP4A22, DDIT4, DGKB, DGKG, DNAI1, FABP2, FGF8, GGT7, GNA11, GNAO1, GPX4, H2AX, HBEGF, HCLS1, HLA-DQA2, HLA-DRB3, IFNA4, IGSF5, IKBKG, IL1B, IL6, ITGB5, ITPR1, ITPR2, KIR2DL5A, KRAS, LAMA2, MAPK12, MAPK8, MFNG, MGAT1, MYL10, NFATC4, OR9K2, PAK1, PDE4A, PDGFRA, PIK3CA, PIK3CB, PIK3CD, PIK3R2, PIK3R3, PIK3R5, POLR3A, PPARA, PPP3CB, PRKACA, PRKX, PSMB1, PTPN11, RAF1, RBX1, RELA, RND1, RPL22, SGO1, SLC25A6, SMNDC1, SOS1, SPP1, TAS2R8, TGFBR1, TNFRSF10A, TPM4, TPR, TUBA3D, UBE2J2, UGT1A6, UGT1A7, UGT2B10, UQCRQ, UTS2R, VEGFB, WEE2
Column: Data_Sheet_2.xlsx-Table_S9-Unnamed_47
Caption: of DEGs is shown in Supplementary Figure S1, and all DEGs are listed in **Supplementary Table S1**  Click here for additional data file

Genes (96): ABCD3, ACTC1, ADAR, APAF1, ASH1L, ATP1A3, ATP5F1D, ATP6V1C2, ATP6V1D, BCAS2, BCL2, BCL2L1, BDKRB1, BIRC2, CALM3, CALML3, CAMK2A, CAMK2D, CD164, CD3G, CEL, CFB, CKMT1B, CLDN23, CTNND1, CYP4F3, CYP7B1, DCTD, DGKA, DGKG, DHRS4, DNM2, DUSP5, EGF, EZR, FGF7, FST, GNAI1, GNG13, GSTA1, GSTA2, GSTO2, H2AZ1, HLA-DQB1, HLA-DRB1, HRAS, HSPA6, IFNA2, IKBKG, IL3RA, IRS2, ITGB6, ITPR2, KLRC3, KRAS, LAMB3, LDHB, MAPK1, MAPK14, MCM2, MYC, NCK2, NFATC4, NRXN3, NUDT2, PCK1, PIK3CA, PIK3CB, PIK3CD, PKP2, PLA2G1B, PLCB1, PLCG1, PRKACB, PRKACG, PRKCA, PRLR, PSMA8, PTEN, PTTG1, PYDC1, RBPJL, RELA, RPL23A, SEC61A2, SKP1, SUFU, TAS2R46, TGFB2, TGFBR2, TP53, TRAF2, UGT2B7, UQCRHL, VDAC1, VEGFC
Column: Data_Sheet_2.xlsx-Table_S9-Unnamed_48
Caption: of DEGs is shown in Supplementary Figure S1, and all DEGs are listed in **Supplementary Table S1**  Click here for additional data file

Genes (97): ACTB, ACTG1, ADAM10, ADCY9, ALCAM, ALDH1A3, ALDH3A1, APAF1, APC, ARF6, ARHGEF2, ATP4A, ATP6V1A, ATP6V1H, AXIN1, BDKRB2, BMP2, CALML3, CALML5, CAMK2B, CAMK2G, CBLC, CCNA1, CDK2, CDK6, CDKN1B, COL11A1, CPB2, CSF3R, CSNK1A1, CTNNA1, CTNNA3, CYP1A1, DCT, DGKI, DUSP6, EZR, FADD, FARP2, FAS, FGF23, FGF6, G6PC2, GGT5, GJD2, GMPR2, GNA12, GPAT2, H2BC5, HLA-DRA, HLA-DRB4, HRAS, HSPA8, IFITM1, IFNGR2, IL3, ITGB7, LAMC1, LSM2, MAPK1, MAPK12, MET, NCBP2, PEX11B, PIK3CB, PITX2, PLA2G4E, PLCG2, PLPP3, POLR2B, PPP3CA, PRKAB2, PRKX, PRL, PTK2B, PTTG1, PYCR3, RAF1, RIGI, RPL18, SCP2, SLC25A5, SORT1, STAT5B, TAS2R7, TCF7L1, TGFB1, TGFBR1, TNFRSF10D, TNNC1, TRAF6, UGT1A6, UGT1A9, UGT2B4, VDAC2, VEGFB, YES1
Column: Data_Sheet_2.xlsx-Table_S9-Unnamed_49
Caption: of DEGs is shown in Supplementary Figure S1, and all DEGs are listed in **Supplementary Table S1**  Click here for additional data file

Genes (94): AKR1D1, ALDH3B1, ARAF, ARPC1A, ATP1A2, ATP5F1A, BMP2, C2, CACNA2D4, CALM3, CALML3, CAMK2D, CD4, CD46, CD59, CDC27, CDH2, CDK4, CHEK1, CHRM1, COL1A1, CSF2, CSNK1D, CSNK2B, CXCL12, CYP1A2, DCP2, DGKA, DUSP3, EP300, FASLG, FBXW11, FGF18, FGF5, G6PD, GAA, GAMT, GAPDH, GLI2, GNA13, GNAI2, HGSNAT, HLA-F, HSP90AA1, IFNA1, ITGAV, LAMA3, LAMC1, LAMC3, LCP2, LIPF, LTC4S, MAGI3, MAOB, MAP3K2, MAVS, MSH2, NCK1, NFATC3, NFATC4, NFKB1, NGF, NPBWR2, PDE6C, PEX19, PIAS4, PIK3CD, PIK3CG, PLCE1, PLCG1, PLCZ1, POLR2A, PPARA, PPP1R12B, PPP2R1B, PRKAB1, PRKACG, PRKCB, PRPF8, PRPH, RBX1, RELA, RPL18A, SELE, SLIT1, TAS2R13, TGFB3, TJP1, TNFRSF14, TRAF6, UCK1, UGT1A5, VPS36, WAS
Column: Data_Sheet_2.xlsx-Table_S9-Unnamed_50
Caption: of DEGs is shown in Supplementary Figure S1, and all DEGs are listed in **Supplementary Table S1**  Click here for additional data file

Genes (89): ABCA2, ADCY6, ADH7, ALDH3B2, APC, AQP7, ARAF, ATF6, ATP5PF, AXIN2, BMP7, CALML5, CAMK2G, CBLC, CCL4L1, CCND1, CD8A, CDC25B, CDC25C, CDC42, COL11A2, CRK, CSNK1E, DCK, DDX3Y, DERL1, DGKI, ECH1, EGFR, FCGR2C, FZR1, GGT6, GLI2, GNA11, GNAI3, GPI, GRK1, GSTA2, GSTK1, H3-3B, HLA-E, HSD17B12, HSPD1, IFNE, IL4, IRAK4, IRS2, ITGB1, KIR2DL1, KLRD1, LAMA2, LAMA4, MAPKAPK2, MET, MYBPC3, NPBWR1, ODC1, PARD6B, PDE6D, PI4KB, PIK3CG, PIK3R1, PIK3R5, PLCB2, PLCG1, PLCG2, PRKAA2, PRODH, PROS1, PYCARD, RELA, RPL19, SESN1, SLC25A4, SLIT3, TAS2R19, TCF7L2, TGFB2, TGFB3, TGFBR2, TLR4, TNFRSF10B, TP53, UBE2L3, UGT2B17, UQCRB, VDAC1, VDAC3, WAS
Column: Data_Sheet_2.xlsx-Table_S9-Unnamed_51
Caption: of DEGs is shown in Supplementary Figure S1, and all DEGs are listed in **Supplementary Table S1**  Click here for additional data file

Genes (96): ADCY1, ADCY3, ADCY7, ADCY8, ADH6, AKR1C2, ALDH4A1, ALDH9A1, ALYREF, AMHR2, ATP5ME, ATP5PF, ATP6V1E1, BTRC, C1S, CBLC, CCL24, CD40LG, CD8B, CD9, CDC25C, CDK4, CHRM2, CLCF1, CLDN16, COX6A2, COX7A2L, CSK, CXCL8, CYCS, DNASE2B, E2F3, EXOSC9, GGT7, GLI3, HLA-DRB5, HRAS, IDH2, IFNE, IL5, ITGA10, KRAS, LAMA5, MAOA, MET, NFATC2, NFATC3, NFKBIB, NHLRC1, NRG4, OR51B5, PAK5, PDE4D, PDGFD, PHOSPHO1, PIK3CG, PIK3R1, PIK3R2, PIK3R3, PIP5K1C, PLA2G4E, PLCB2, PLCG2, PLCZ1, PLIN1, POLR2D, PRKAA1, PRKCG, PRLHR, PTCH1, PTPRM, RAB31, RALGDS, RELA, RPL21, SERPINF2, SH2B2, SHC1, STAT5B, TAB2, TAS2R10, TBK1, TGFB1, TGFB3, TGFBR1, THBS3, TNFRSF10C, TPM3, TPM4, TRAF6, TUBB2B, TUBB6, UGT2B10, UGT2B15, UGT2B17, VDAC2
Column: Data_Sheet_2.xlsx-Table_S9-Unnamed_52
Caption: of DEGs is shown in Supplementary Figure S1, and all DEGs are listed in **Supplementary Table S1**  Click here for additional data file

Genes (94): ACTC1, ADCY8, ADCY9, AGA, AKR1C1, ALDH3A2, AOX1, ARPC5L, ATP6V1B2, C3, CALML3, CCND1, CD6, CD8A, CDC20, CDH1, CKMT2, CLDN23, CRKL, CSF2RB, CSH1, CYCS, CYP4A22, DDX39B, DUSP4, EXOSC10, FGF3, GGT5, GLI3, GNAI1, GSK3B, HLA-DRB1, HRAS, HSP90AA1, IDE, IDH1, IFNG, INPP5E, ITGA10, ITPR1, KLRC1, LAMB1, LCLAT1, LTA, LTBP1, MAP3K14, MAPK8, MAPK9, NECTIN4, NFATC1, NFKBIA, NLRC4, NTN1, OR10J5, OSMR, PAK5, PDE6A, PDGFC, PIK3C3, PIK3CG, PIK3R2, POLR2C, PRKCB, PRKCD, PRKX, PROC, PTCH1, PTK2B, RAB11A, RALB, RAP1A, RPS3A, SDHA, SERPINE1, SGCD, SLC9A6, SOCS3, SPHK2, SRC, STAT5A, STING1, TAS2R31, TCF7L1, TGFB3, THBS2, TOMM40, TP53, TRAF5, TRAF6, UBE2N, UGT2A1, UGT2B15, UGT2B7, VDAC3
Column: Data_Sheet_2.xlsx-Table_S9-Unnamed_53
Caption: of DEGs is shown in Supplementary Figure S1, and all DEGs are listed in **Supplementary Table S1**  Click here for additional data file

Genes (91): ACTG1, ALDH1A2, ALDH3A1, AP3M2, ARAF, ATP5MC3, ATP6V1A, ATP6V1B1, BCL2L1, BMP8B, C1QB, CACNG5, CALML3, CCL16, CCL4L2, CCND1, CD8B, CDC25A, CLDN17, COL1A2, CSF2RA, CWC15, CYP1A1, DHRS4, E2F2, EDC3, FABP3, FGA, FGF4, FLOT1, GALM, GNAI2, GSK3B, HLA-DPA1, HLA-DRA, HPGDS, HSPB1, IFNGR1, IL12B, IL1B, IL1RAP, IL20, IL3, INPP5D, ITPR2, KIR3DL3, KRAS, LAMA4, LCK, LEFTY1, MAPK8, MSH3, MYH3, NPFFR2, OCRL, PAK1, PIK3C2B, PIK3R1, PLCB1, PLCG1, PLN, PPARD, PRIM1, PRKCA, PTEN, PYCR2, RAF1, RAP1A, RAPGEF3, RHOH, RPL10A, SDHA, SGCD, SGCG, SKP1, SOS2, TCIRG1, TGFBR1, THBS1, TP53, TPM4, TRADD, TRAF3, TRAF6, TUBB, UBE4B, UCK1, UGT2B4, UQCRQ, WNT16, YWHAZ
Column: Data_Sheet_2.xlsx-Table_S9-Unnamed_54
Caption: of DEGs is shown in Supplementary Figure S1, and all DEGs are listed in **Supplementary Table S1**  Click here for additional data file

Genes (86): ACSL5, ACTB, ACTC1, ADCY6, ADCY9, ADH7, ALDOA, AMH, ATP5F1D, ATP5MC2, ATP6V0D2, ATP6V1E1, BDKRB1, CACNA2D4, CACNG4, CAMK4, CCND2, CCNE2, CD40, CD44, CDC42, CDC6, CDKN2B, CHMP4A, CRK, CYP3A43, DCPS, DDX23, EGFR, FABP5, FBXW11, FGF1, GNPAT, GUCY1A2, H2AC12, HCK, HLA-DRB3, HSP90B1, IGSF5, IL1B, ITGA10, KLRC2, KRAS, L1CAM, LAMA5, LRRC4C, MAPK10, MAPK14, MGRN1, MYH2, OCLN, ODC1, OR2H1, PDGFC, PI4KA, PIK3C2G, PIK3CA, PIK3R2, PIK3R3, PIK3R5, PLA2G2C, PLCB3, PLCG2, POLR3A, PRIM2, RALA, RPS27L, SEC61A1, SERPINE1, SGCA, SGCG, SLC18A1, SYK, TAAR6, TAB2, TGFB2, TP53, TRAF2, UGT1A5, UGT2B17, UPB1, VEGFA, VWF, WNT16, YWHAH, YWHAZ
Column: Data_Sheet_2.xlsx-Table_S9-Unnamed_55
Caption: of DEGs is shown in Supplementary Figure S1, and all DEGs are listed in **Supplementary Table S1**  Click here for additional data file

Genes (85): ADAM10, ADCY2, ADCY7, ADIPOQ, AK5, ARSA, ATP6V1C1, BCL2L1, BMP5, BTK, C1QA, CALM3, CAMK2A, CCND3, CD7, CDC20, CDC42, CDK4, CDKN1B, COX6A1, COXFA4L2, CYP1A2, DHRS4L2, DLD, DNAH1, FABP6, FAS, FGF2, FYN, FZD2, GNPAT, GP6, GSK3B, GSTK1, HLA-DPB1, IFNB1, IL1B, IL6, IRAK2, ITGA8, ITGB8, MAPK11, MAPK12, MYBPC3, MYH4, MYLK, NF1, NFKB2, NLRP3, NTSR2, PAK1, PAPOLB, PDCD6IP, PDGFA, PEX2, PIK3CB, PIP4K2A, PLCB1, PLG, PPP2CB, PRKCA, PRKCE, PRPF18, PTGDS, PXN, RAP1B, RASGRP1, RBX1, RELA, RPS3, SEMA3C, SGCA, SH2B2, SLC18A2, TAP2, TGFB1, TGFBR1, TJP1, TNF, TRAF2, TUBAL3, TXNRD2, UGT2B15, YWHAZ, ZYX
Column: Data_Sheet_2.xlsx-Table_S9-Unnamed_56
Caption: of DEGs is shown in Supplementary Figure S1, and all DEGs are listed in **Supplementary Table S1**  Click here for additional data file

Genes (84): ACTN2, ADCY5, ADCY6, APLNR, ARAF, ARHGDIA, ATP5MC1, ATP6V0C, ATP6V1B2, BBC3, BMP6, BUB3, C2, CACNA2D4, CBLB, CCNB1, CD5, CDC5L, CDK4, CDK6, CMPK1, COXFA4L2, CRKL, CSNK2B, CTSD, CX3CL1, CYCS, CYP1B1, CYP2A6, DCP1B, DLAT, EGF, FABP7, FGD1, FGF22, FHIT, G6PC2, GAB2, GIT1, GMPR, GNA11, GNAI3, GNG7, H3-3A, IBSP, ICAM2, IL1R1, IRAK1, IRF7, ITGA8, KIR2DS4, LAMB1, LDLR, LPCAT4, MAG, MAP2K2, MET, MYH7, MYH7B, NLRP1, OCLN, OR7G2, PDGFB, PIK3C2A, PIK3R3, PIM1, PLA2G12A, PLA2G2D, PLA2G4E, PLCE1, PLK1, PRKCB, PXMP2, RAC2, RAP1B, RBX1, RDH16, RPS2, SGCB, SMAD9, SOS2, TANK, TPM3, VEGFD
Column: Data_Sheet_2.xlsx-Table_S9-Unnamed_57
Caption: of DEGs is shown in Supplementary Figure S1, and all DEGs are listed in **Supplementary Table S1**  Click here for additional data file

Genes (80): ACSL5, ACTN3, ADCY1, ADCY7, ADH6, ALDOB, ATP5PB, ATP6V1B1, ATP6V1D, BDNF, BLNK, C1R, CACNG2, CALM3, CAMK2B, CBLC, CDC42, CDKN1A, CHRM3, CSF2RA, CTSB, CXCL12, CYCS, CYLD, CYP2A7, DDB2, EGLN1, EPO, GNG5, HLA-DQA1, IFNA5, IL23R, IRAK1, IRS2, ITGA10, KRAS, LAMB4, LEFTY2, MAP2K3, MRPL13, MYH6, MYO10, NAIP, NFATC2, NFKB1, NME5, NMUR1, OR7G3, PAK3, PDGFB, PEX26, PIK3CD, PIP5K1C, PLA2G12A, PLA2G4E, PLCB4, POLR3K, PPP1R12A, PPP2CA, PTEN, RAF1, RALBP1, RHOQ, SERPINC1, SF3B5, SGCB, SIAH1, SKIC8, SRC, SSX2IP, TAPBP, TGFB3, TH, TRAF1, UGT1A9, UQCRH, VCAN, VTN, YWHAG, YWHAZ
Column: Data_Sheet_2.xlsx-Table_S9-Unnamed_58
Caption: of DEGs is shown in Supplementary Figure S1, and all DEGs are listed in **Supplementary Table S1**  Click here for additional data file

Paper: PMC6799077 (part 3 of 6)
